Paper: PMC11274106
Source: Rummagene, which extracts columns of genes from supplementary tables. Genes are given as human symbols even where the study used another organism, and not in the table's order.

Column: animals-14-02039.nxml-Table_2-Protein_Abbreviation
Genes (5): ABAT, GANC, GNAL, PCBD1, PFKFB1
